Paper: PMC3136420
Gene lists read by software from the paper's tables and supplementary files (Rummagene). Names were converted to human gene symbols, whatever the organism studied; row order is not kept.

Column: 1471-2091-12-34.nxml--Residue
Caption: that are catalyzed by a diverse group of KATs and HDACs, respectively (see Table **7**)  Histone acetyl transferases and deacetylases in S.cerevisiaeK9K14K36K5K8K12K16
Genes (5): KRT14, KRT16, KRT36, KRT5, KRT9
